Paper: PMC10302269
Gene lists read by software from the paper's tables and supplementary files (Rummagene). Names were converted to human gene symbols, whatever the organism studied; row order is not kept.

Column: life-13-01261.pdf-0-cDNA
Genes (8): IGF1, IGF1R, IGF2, IGF2R, IGFBP1, IGFBP2, IGFBP3, RPS15
